Paper: PMC11612289 (part 3 of 3)
Gene lists read by software from the paper's tables and supplementary files (Rummagene). Names were converted to human gene symbols, whatever the organism studied; row order is not kept.

Column: 41467_2024_54874_MOESM4_ESM.xlsx-Fig_1e-Fig_1e
Genes (1597): A2ML1, AADAC, AADACL2, ABCA10, ABCA13, ABCA6, ABCA8, ABCA9, ABCB11, ABCB5, ABCC11, ABCC8, ABHD12B, ABI3BP, ABLIM3, ACACB, ACADSB, ACAN, ACE2, ACER2, ACMSD, ACOX2, ACP7, ACSL6, ACSM5, ACSM6, ACTG2, ACTL8, ACVR1C, ADAM20, ADAMTS15, ADAMTS19, ADCY1, ADCY5, ADD2, ADGB, ADGRV1, ADH1A, ADH1B, ADH1C, ADH4, ADIPOQ, ADRA1A, ADRA2A, AFF3, AFP, AGR2, AGTR1, AGXT, AHSG, AK7, AKAP12, AKAP14, AKAP5, AKR1B15, AKR7A3, ALB, ALKAL2, ALPP, ALX1, ALX3, AMBP, AMELX, AMELY, AMER3, AMIGO2, AMN, AMPH, AMTN, ANGPT4, ANGPTL1, ANGPTL5, ANGPTL7, ANGPTL8, ANKFN1, ANKLE1, ANKRD1, ANKRD30A, ANKRD30B, ANKRD34C, ANKRD45, ANO3, ANTXRL, ANXA8, ANXA8L1, ANXA9, AOC3, AOX1, APBA2, APOB, APOBEC3B, APOBEC4, APOF, AQP5, AQP7, AR, ARHGAP20, ARHGAP36, ARHGEF38, ARL14, ARL9, ARPP21, ARSF, ART1, ASB15, ASCL1, ASCL4, ASIC2, ASPA, ASPHD1, ASPN, ASTN2, ATAD3A, ATOH7, ATOSA, ATP12A, ATP1A2, ATP1A4, ATP2B2, ATP2B3, ATP6V1C2, ATP7B, ATP8A2, ATRNL1, AURKB, AWAT1, AWAT2, B3GAT1, B3GNT7, B4GALNT1, BAIAP2L2, BAIAP3, BARX1, BCAN, BCAS1, BCL11A, BCL2A1, BCL2L10, BCL2L14, BEX1, BLID, BMAL2, BMERB1, BMP4, BMPR1B, BNC1, BOP1, BPI, BPIFB2, BPIFB3, BPIFB4, BPIFB6, BRDT, BSND, BTG2, BTNL9, C11orf86, C11orf87, C11orf97, C14orf132, C14orf180, C16orf89, C1QL2, C1QL4, C1QTNF7, C1QTNF9, C1orf167, C1orf94, C2CD4D, C4orf51, C4orf54, C5orf46, C6, C6orf15, C7, C7orf33, C7orf57, C8G, C9orf152, CA12, CA4, CA6, CA9, CACNA1B, CACNA1D, CACNA1H, CACNA2D2, CACNG1, CACNG4, CACNG6, CADM2, CAGE1, CALCA, CALCB, CALCR, CALHM1, CALML5, CAMKV, CAPN6, CAPN8, CAPN9, CAPNS2, CAPSL, CARD18, CARTPT, CASP14, CASQ2, CATSPERQ, CAV3, CAVIN2, CBLN2, CBLN4, CBS, CBX2, CCDC158, CCDC160, CCDC175, CCDC178, CCDC187, CCDC196, CCDC60, CCDC74A, CCDC74B, CCDC83, CCK, CCKBR, CCL14, CCL20, CCNA1, CCNE1, CD300LG, CD36, CD8B2, CDC20, CDC20B, CDC42EP1, CDCA2, CDCA3, CDCA7, CDCA8, CDH10, CDH19, CDH3, CDHR4, CDKN2A, CDO1, CDT1, CDX2, CDYL2, CEACAM19, CEACAM5, CEACAM6, CELF3, CELF4, CENPA, CENPW, CEP126, CERS1, CERS3, CERS6, CES1, CES5A, CFAP107, CFAP141, CFAP210, CFAP299, CFAP43, CFAP46, CFAP57, CFAP61, CFAP69, CFAP70, CFAP77, CFAP99, CHAC1, CHAD, CHGB, CHI3L1, CHI3L2, CHIA, CHL1, CHN2, CHODL, CHRD, CHRDL1, CHRDL2, CHRM3, CHRNA9, CHRNB4, CHST2, CHST4, CHST6, CIB3, CIDEA, CIDEC, CIMIP1, CIMIP2C, CITED1, CLDN1, CLDN10, CLDN16, CLDN19, CLDN25, CLDN6, CLDN9, CLEC2L, CLEC3A, CLEC3B, CLGN, CLIC3, CLIC6, CLRN1, CMA1, CMTM5, CMYA5, CNGA3, CNGB1, CNMD, CNTNAP2, COCH, COL11A2, COL17A1, COL22A1, COL23A1, COL26A1, COL2A1, COL4A6, COL6A6, COL9A1, COMMD3-BMI1, COXFA4L2, CPA1, CPA3, CPA4, CPA6, CPB1, CPED1, CPLX2, CRABP1, CRCT1, CRHBP, CRHR1, CRISP1, CRLF1, CRNN, CRYBA2, CSAG1, CSAG2, CSAG3, CSMD3, CSN1S1, CSN2, CSN3, CST4, CST5, CST9, CST9L, CT45A10, CT83, CTNNA2, CTSV, CTTNBP2, CWH43, CX3CR1, CXCL1, CXCL10, CXCL14, CXCL5, CXCL6, CXCR1, CYB5R2, CYBA, CYBRD1, CYP27C1, CYP2A6, CYP2A7, CYP2B6, CYP2C18, CYP2W1, CYP4A11, CYP4A22, CYP4B1, CYP4F2, CYP4F8, CYP4X1, CYP4Z1, DACH1, DBX2, DCAF12L1, DCD, DCDC1, DCDC2, DCHS2, DCN, DCPH1, DDI1, DDN, DDX53, DEFB1, DEFB108B, DEFB132, DEFB4A, DEFB4B, DEGS2, DGAT2L6, DHRS2, DIO1, DIPK1C, DKK1, DLL3, DLX2, DLX5, DLX6, DMKN, DMRT1, DMRTA2, DNAAF1, DNAAF6, DNAH17, DNAH5, DNAH7, DNAH9, DNAI1, DNAI7, DNAJC12, DNAJC22, DNALI1, DNER, DPPA2, DPT, DPYSL5, DRD1, DRGX, DSC2, DSC3, DSG1, DSG3, DSPP, DUOXA1, DUSP9, DYNAP, DYNLRB2, EBF1, EBF2, ECE2, ECEL1, ECM1, ECM2, EDDM3B, EFCAB12, EFCAB6, EFCC1, EGR3, EIF4E1B, EIF4EBP1, ELF5, ELOVL2, EMILIN3, EMX1, EN1, EN2, ENPP1, ENPP5, EPB41L4A, EPB42, EPHA3, EPHB3, EPHB6, EPHX3, EPS8L3, ERICH3, ERVFRD-1, ERVW-1, ESX1, ETV3L, EXTL1, EZHIP, F7, FABP4, FABP5, FABP6, FABP7, FADS6, FAIM2, FAM131C, FAM135B, FAM163B, FAM171A1, FAM184B, FAM216B, FAM221B, FAM234B, FAM241A, FAM3D, FAM47E, FAM47E-STBD1, FAM81B, FAM90A1, FAXDC2, FBN3, FBP1, FBXL7, FBXO15, FBXO40, FDCSP, FER1L5, FERMT1, FEZF1, FGB, FGF10, FGF14, FGF16, FGF21, FGFBP1, FHL1, FHL5, FLG2, FLT3, FMO5, FOLR1, FOLR3, FOSB, FOSL1, FOXA1, FOXA2, FOXC1, FOXC2, FOXD1, FOXD3, FOXG1, FOXI3, FOXL1, FOXL2, FOXL2NB, FOXM1, FOXQ1, FREM1, FRMD1, FRMPD2, FSD1, FSIP1, FTCD, FTHL17, FTMT, FYB2, FZD4, FZD9, G6PC2, GABBR2, GABRA2, GABRA3, GABRA4, GABRA5, GABRG3, GABRP, GAL, GALNT13, GALNT15, GALNT5, GARIN6, GASK1B, GATA3, GATA4, GBX2, GCSAML, GDF1, GDF10, GDF5, GFRA1, GFRA3, GHR, GHRH, GHRHR, GJB3, GJB4, GJB5, GJB6, GJD2, GK3, GLDN, GLIPR1L2, GLRA3, GLYAT, GLYATL2, GLYATL3, GNA14, GNAT3, GNG4, GNRHR, GP2, GPAM, GPC2, GPC5, GPD1, GPIHBP1, GPM6A, GPR12, GPR139, GPR156, GPR15LG, GPR22, GPR25, GPR3, GPR52, GPR55, GPR87, GPR88, GPRIN2, GREB1, GREB1L, GRIA1, GRIA2, GRIA4, GRIK1, GRIK3, GRM4, GRM7, GSDMC, GSG1, GSTA1, GSTA2, GSTM3, GSTP1, GUCY1A2, H1-3, H1-4, H2AC13, H2BC3, H4C13, H4C2, H4C3, H4C4, H4C6, HAO1, HAPLN3, HBB, HBQ1, HCAR1, HEPACAM, HEPACAM2, HHIP, HMGCS2, HMSD, HOGA1, HOMER3, HORMAD1, HOXA11, HOXB1, HOXB2, HOXB5, HOXB6, HOXC5, HOXD13, HPDL, HPX, HR, HRCT1, HRG, HRK, HS6ST3, HSD17B13, HSPB3, HSPB6, HSPB7, HTN1, HTR1E, HTR3A, HTR6, ICAM5, IDO1, IFNK, IFNL4, IGDCC3, IGF1R, IGF2BP2, IGF2BP3, IGFALS, IGFBP5, IGLON5, IGSF23, IGSF9B, IHO1, IL12RB2, IL17C, IL19, IL1R2, IL1RAPL2, IL20, IL20RB, IL22RA2, IL27RA, IL34, IL36G, IL36RN, IL5, INA, INAVA, INPP4B, INPP5J, INSL4, INSYN2A, INSYN2B, IQCJ, IQUB, IRS4, IRX1, IRX4, ISL2, ITIH2, ITIH5, ITLN2, ITPR1, ITPRID1, IVL, IYD, KBTBD12, KCNA4, KCNB2, KCNC1, KCNC2, KCND3, KCNE4, KCNG1, KCNH1, KCNH6, KCNIP2, KCNIP3, KCNJ11, KCNJ13, KCNJ18, KCNJ3, KCNJ4, KCNK15, KCNK5, KCNK7, KCNK9, KCNN4, KCNQ4, KCNS1, KCNU1, KCNV1, KCTD4, KERA, KHDC1L, KIAA0408, KIAA0825, KIF12, KIF18B, KIF1A, KIF2C, KIF5C, KIRREL2, KISS1R, KL, KLB, KLHDC1, KLHDC7A, KLHDC7B, KLHL1, KLHL33, KLHL34, KLK10, KLK14, KLK5, KLK6, KLK7, KLK8, KRT13, KRT14, KRT17, KRT222, KRT23, KRT24, KRT3, KRT33B, KRT34, KRT35, KRT37, KRT38, KRT4, KRT5, KRT6A, KRT6B, KRT6C, KRT72, KRT75, KRT77, KRT78, KRT79, KRT81, KRT83, KRT85, KRT86, KRT9, KRTAP2-3, KRTAP3-3, KRTDAP, L1CAM, LACRT, LAD1, LALBA, LAMA2, LAMP3, LARGE2, LBP, LCE3D, LCN2, LCT, LCTL, LDHAL6A, LDHB, LDLRAD1, LEMD1, LEP, LEPR, LGALS7, LGALS7B, LGI1, LGR5, LHCGR, LHFPL7, LHX1, LHX2, LHX5, LIN28A, LIN28B, LIN7A, LINC02210-CRHR1, LIPE, LIPG, LIPK, LMF1, LMO1, LMX1B, LONRF2, LOXL4, LPAR3, LPL, LPO, LRFN4, LRP1B, LRP2, LRRC18, LRRC31, LRRC3C, LRRC46, LRRC53, LRRC70, LRRC9, LRRN3, LRRN4, LRRN4CL, LRRTM2, LUZP2, LVRN, LY6D, LY6K, LYPD1, LYPD2, LYPD6, LYVE1, MAB21L1, MAB21L2, MAEL, MAG, MAGEA10, MAGEA12, MAGEA3, MAGEA4, MAGEA6, MAGEA9B, MAGEB1, MAGEB17, MAGEB4, MALRD1, MAOA, MAP1LC3C, MAP3K19, MAP7D2, MAPK4, MAPT, MARCHF11, MARCO, MAST1, MATK, MATN4, MCCD1, MCEMP1, MCIDAS, MDFI, MEIG1, MEX3A, MFAP4, MFGE8, MGAM, MIA, MINDY4B, MKRN3, MKX, MLC1, MLPH, MLXIPL, MMP12, MMP20, MMP7, MMRN1, MOG, MPZ, MRAP, MRPL12, MS4A14, MS4A18, MS4A2, MS4A7, MS4A8, MSLN, MT1H, MT3, MTHFD1L, MUC16, MUC19, MUC2, MUC6, MYB, MYBL2, MYBPH, MYH1, MYH11, MYH2, MYH8, MYMX, MYOC, MYOCD, MYOZ3, MYRIP, MYT1, NAT2, NAV3, NBEA, NBPF4, NBPF6, NCAM2, NCAN, NCBP2L, NCCRP1, NCMAP, NDNF, NDST4, NEBL, NEK10, NEK5, NELL1, NELL2, NHSL2, NIPAL4, NKAIN1, NKX1-2, NKX2-1, NKX2-3, NKX2-5, NLRP13, NLRP5, NLRP7, NLRP8, NME5, NMU, NNAT, NOL4, NOSTRIN, NOTUM, NOVA1, NPBWR1, NPFFR1, NPFFR2, NPM2, NPM3, NPNT, NPSR1, NPY, NPY1R, NPY2R, NR1H4, NR2E1, NR2E3, NR5A1, NRIP3, NRK, NRTN, NRXN3, NSG2, NT5DC4, NTN4, NTNG1, NTSR1, NTSR2, NUDT11, NWD1, NXNL2, NXPH1, NXPH4, OCA2, ODAM, OGDHL, OGN, OLAH, OLFM3, OLIG1, OLIG2, OMD, OOEP, OPRK1, OR13G1, OR14A2, OR1F1, OR2C1, OR2L13, OR56A3, ORM1, ORM2, OSR1, OTOG, OTOP3, OTOR, OTX1, OTX2, OXER1, OXTR, P2RY12, PADI1, PAGE1, PAGE2, PAMR1, PANX2, PAPPA2, PARD6B, PAX7, PBOV1, PCARE, PCDH10, PCDH19, PCDH8, PCDHA10, PCDHA9, PCK1, PCSK1N, PCSK2, PCSK9, PDE11A, PDE2A, PDGFD, PDIA2, PDK4, PDX1, PDZK1, PDZK1IP1, PDZRN4, PEBP4, PEX5L, PFKFB1, PFKP, PGBD5, PGLYRP2, PGLYRP3, PGLYRP4, PGPEP1L, PHF21B, PHF24, PHGDH, PHGR1, PI16, PI3, PIEZO2, PIF1, PIMREG, PIP, PKP1, PLA2G10, PLA2G2C, PLA2G2F, PLA2G4E, PLAAT1, PLAAT5, PLCL1, PLEKHB1, PLEKHD1, PLEKHF1, PLIN1, PLIN4, PLIN5, PNLDC1, PNLIPRP3, PNMA3, PNMA6A, PNMA6E, PNMT, PNPLA5, POLR2F, POMC, POPDC3, POTEC, POTEE, POTEF, POTEI, POTEJ, POU2AF3, POU3F2, POU3F4, POU4F1, POU4F3, POU5F1, POU5F1B, POU5F2, PPDPFL, PPP1R14B, PPP1R14C, PPP1R3C, PRDM13, PREX1, PREX2, PRG4, PRKAG3, PRLH, PRLR, PROKR1, PROKR2, PROX2, PRR15, PRR18, PRR20G, PRR27, PRR7, PRSS1, PRSS12, PRSS2, PRSS27, PRSS3, PRSS33, PRSS37, PRSS41, PRSS48, PRSS56, PRTG, PSAPL1, PSAT1, PSD3, PSG3, PSORS1C2, PTGER3, PTPRN2, PTPRQ, PTPRT, PTPRZ1, PTX3, PVALB, PWWP3B, PYY, QRFPR, RAB27B, RAB30, RAB3C, RAB6C, RAET1L, RAI2, RALGPS2, RANBP3L, RAPSN, RARRES1, RASAL1, RASD2, RASGEF1A, RASGEF1C, RBFOX1, RBM20, RBM24, RBP1, RBP4, RCOR2, RD3, RDH10, RDH5, REEP1, REG1A, REPS2, RET, RETN, RFLNA, RFX4, RFX6, RGMA, RGR, RGS20, RGS22, RHBDL2, RHBDL3, RHCG, RHEX, RIIAD1, RIMS1, RIMS4, RIPPLY2, RLBP1, RLN3, RNF113B, RNF157, RNF182, RNF222, ROBO2, ROPN1, ROPN1B, ROPN1L, RORB, ROS1, RP1, RPRM, RPRML, RPS4Y1, RPTN, RSPH1, RSPO2, RSPO4, RTN4R, RTP3, RUFY4, RUNX1T1, S100A1, S100A12, S100A2, S100A3, S100A7, S100A7A, S100A8, S100A9, S100G, S1PR5, SAA4, SACK1C, SAG, SAMD15, SBK2, SCARA5, SCEL, SCGB1D2, SCGB2A1, SCGB2A2, SCGB3A2, SCN2B, SCN4A, SCN7A, SCRG1, SCTR, SCUBE2, SEC14L4, SEL1L2, SEMA3C, SEMA5A, SEMA6D, SERPINA11, SERPINA4, SERPINA5, SERPINA6, SERPINA9, SERPINB13, SERPINB2, SERPINB3, SERPINB4, SERPINB5, SERPINB7, SERPIND1, SERPINI2, SEZ6, SEZ6L, SFN, SFRP5, SFTPA2, SFTPC, SGCG, SH2D2A, SH2D5, SH3GL3, SHC4, SHISA2, SIDT1, SIGLEC12, SIGLEC6, SIX3, SLC13A2, SLC14A2, SLC15A1, SLC16A12, SLC16A6, SLC16A7, SLC17A7, SLC18A2, SLC18A3, SLC19A3, SLC1A1, SLC1A2, SLC1A6, SLC22A10, SLC22A12, SLC22A16, SLC22A24, SLC22A25, SLC22A31, SLC24A2, SLC25A48, SLC26A3, SLC26A5, SLC26A9, SLC27A2, SLC28A1, SLC28A2, SLC2A14, SLC2A4, SLC30A10, SLC30A8, SLC38A3, SLC38A4, SLC39A12, SLC39A6, SLC40A1, SLC44A4, SLC44A5, SLC4A10, SLC4A11, SLC4A4, SLC4A8, SLC5A7, SLC6A11, SLC6A14, SLC6A15, SLC6A2, SLC6A4, SLC7A13, SLC7A2, SLC7A3, SLC7A5, SLC7A8, SLC9A2, SLC9C1, SLCO1B3, SLCO5A1, SLITRK6, SLPI, SLURP1, SLX9, SMIM14, SMIM31, SMIM45, SMO, SMOC1, SMOX, SMPD3, SMPX, SMR3A, SMR3B, SMTNL2, SMYD1, SNORC, SNTN, SORBS1, SORCS1, SOWAHA, SOX21, SOX8, SP8, SPACDR, SPAG17, SPAG6, SPATA3, SPATA4, SPATA46, SPDEF, SPEF1, SPEG, SPHK1, SPIB, SPIN2A, SPINK4, SPINK5, SPINK6, SPINK8, SPMIP5, SPOCK3, SPRR1A, SPRR1B, SPRR2A, SPRR2D, SPRR2E, SPRR2G, SPRR4, SPTSSB, SRARP, SRSF12, SST, SSTR2, ST8SIA6, STAC, STAC2, STC2, STEAP1B, STH, STK32B, STMND1, STRA8, SULT4A1, SUN3, SUSD3, SVEP1, SYBU, SYCE1L, SYNPO2, SYNPO2L, SYT1, SYT13, SYT17, SYT8, SYT9, SYTL2, SYTL4, SYTL5, TAC1, TACR3, TAFA4, TAGLN3, TAS2R3, TAS2R30, TAS2R46, TAS2R50, TAT, TBR1, TBX10, TBX3, TCERG1L, TCHHL1, TCL1B, TDO2, TDRD12, TEKT1, TERT, TEX15, TFDP3, TFF1, TFF2, TFF3, TGIF2LX, TGM1, TGM5, THBS4, THPO, THRSP, THSD4, TIMP4, TLCD3B, TLX1, TLX3, TMC3, TMC5, TMCC2, TMEFF1, TMEM132C, TMEM132E, TMEM150C, TMEM151A, TMEM158, TMEM171, TMEM200C, TMEM213, TMEM232, TMEM252, TMEM26, TMEM38A, TMEM61, TMPRSS5, TMPRSS6, TMSB15A, TNIP3, TNMD, TNNI2, TNNT2, TNXB, TOX3, TP53INP1, TPO, TPRG1, TPSG1, TRARG1, TRDN, TREX2, TRH, TRHDE, TRIM10, TRIM15, TRIM29, TRIM43, TRIML2, TRMT9B, TRPA1, TRPC5, TRPM8, TRPV3, TRPV4, TSPAN1, TSPO, TSPYL6, TTC22, TTC29, TTC36, TTC6, TTLL2, TTLL9, TTN, TTYH1, TUBA3C, TUBA3D, TUBA3E, TUBB2B, TUBB4A, TUNAR, TYR, UBD, UBE2C, UBE2S, UBE2U, UBXN10, UCHL1, UCP1, UGCG, UGT1A10, UGT2B11, UGT2B15, UGT2B17, UGT2B4, UGT2B7, UGT8, ULBP1, ULBP2, UMOD, UNC13D, UNC80, UNC93A, UPK1B, UPK2, UPK3B, URAD, UROC1, VAV3, VAX1, VAX2, VCX3A, VEGFD, VGF, VGLL1, VMO1, VRTN, VSNL1, VSTM2A, VSTM5, VWA3A, VWC2L, VXN, WDR38, WDR49, WNK4, WNT10A, WNT6, WNT7A, XAGE2, ZBBX, ZBED6, ZBTB16, ZBTB20, ZBTB8B, ZDHHC22, ZFP42, ZIC1, ZIC3, ZIC4, ZIC5, ZMAT4, ZMYND10, ZNF214, ZNF280A, ZNF385B, ZNF385D, ZNF483, ZNF488, ZNF552, ZNF560, ZNF664-RFLNA, ZNF676, ZNF695, ZNF716, ZNF728, ZNF804B, ZP4, ZSWIM5
